Paper: PMC11768250
Gene lists read by software from the paper's tables and supplementary files (Rummagene). Names were converted to human gene symbols, whatever the organism studied; row order is not kept.

Column: pathogens-14-00043.nxml-Table_2-Category
Genes (10): RIPK1, NLRP12, NLRP3, NLRC5, MLKL, CASP8, GSDMD, FADD, RIPK3, ZBP1
